Paper: PMC9648404
Source: Rummagene, which extracts columns of genes from supplementary tables. Genes are given as human symbols even where the study used another organism, and not in the table's order.

Column: Table_2.XLSX-upstream_regulators-Unnamed_1
Caption: than twofold but only 12 DEGs were downregulated (Padj < 0.1) (Figure 5B and **Supplementary Table 2**)  Click here for additional data file
Genes (1152): ABL1, ACKR3, ACP1, ACTN4, ACVR2A, ADAM10, ADAM12, ADAM17, ADAMTS18, ADAMTS3, ADCYAP1, ADCYAP1R1, ADGRB3, ADIPOQ, ADM2, ADORA2B, ADRA1A, ADRA1B, ADRA1D, ADRB3, ADRM1, AFP, AGR2, AGRP, AGT, AHR, AKT1, ALCAM, ALK, AMD1, AMELY, AMER1, AMOT, AMOTL1, ANKS1A, ANLN, ANXA7, APC, APEX1, APLN, APLNR, APOB, APOC1, APOE, APP, AQP11, AQP7, AR, AREG, ARHGAP31, ARHGEF11, ARHGEF17, ARHGEF28, ARID1A, ARID1B, ARNT, ARRB1, ARRB2, ASAH1, ASB9, ASGR2, ASNS, ASS1, ATAD2, ATF1, ATF2, ATG12, ATIC, ATN1, ATP1A2, ATP7B, ATP8A2, AURKA, AVP, AVPR1A, AXIN1, B3GAT2, B4GALT6, BAIAP2, BAP1, BARX1, BATF2, BCAN, BCAS3, BCKDHA, BCL11B, BCLAF3, BCO1, BCO2, BDNF, BHLHE40, BICC1, BMAL1, BMP10, BMP15, BMP2, BMP4, BMP6, BMP7, BOC, BPIFB1, BPTF, BRAF, BRCA1, BRD2, BSCL2, BTNL2, C1QL1, C1orf35, C2CD5, CA1, CA2, CA4, CACNA1E, CALCA, CAMK4, CARM1, CAST, CASZ1, CAV1, CBX5, CBX7, CCAR1, CCDC88C, CCK, CCKAR, CCL11, CCL5, CCN2, CCN3, CCN4, CCND1, CD200, CD244, CD28, CD36, CD44, CD47, CDC45, CDC73, CDH1, CDK19, CDK2, CDK5R2, CDX2, CEBPA, CEBPD, CELSR3, CENPX, CFTR, CHD4, CHRD, CHRM1, CHRM2, CHRM3, CHUK, CIC, CIP2A, CISH, CLEC11A, CLEC4G, CLOCK, CLSTN1, CNGA2, CNOT1, CNOT9, CNP, CNTF, COL18A1, COLQ, COPS5, COX7A2, CPEB1, CPLX1, CPLX2, CRABP1, CRBN, CREB1, CREBBP, CREM, CRH, CSDE1, CSF1, CSF1R, CSF2, CSF2RA, CSF2RB, CSF3, CSK, CSPG4, CTNNB1, CTNNBIP1, CTNND1, CTR9, CTSB, CTSG, CUZD1, CWH43, CX3CL1, CXCL12, CXCR4, CYB5R4, CYFIP1, CYP1A1, CYP1A2, CYP1B1, CYP51A1, DAB2IP, DACH1, DBI, DDX17, DEF6, DGCR8, DIAPH1, DICER1, DIO1, DIO2, DIO3, DIRAS3, DLG1, DLX2, DLX3, DMD, DMP1, DNAJB6, DNMT3A, DOK2, DPP10, DRD1, DRD2, DRD3, DSCAM, DSCAML1, DSPP, DTNBP1, DTX1, DUSP5, DVL1, DYNLL1, EBF2, EDIL3, EDN1, EDN3, EED, EEF1A1, EFNA1, EFNA2, EFNA3, EFNA4, EFNA5, EFNB2, EGF, EGFR, EGLN1, EGR1, EGR2, EGR3, EGR4, EHF, EHMT1, EHMT2, EIF2AK2, EIF2S1, EIF4E, EIF4EBP1, EIF4EBP2, ELF3, ELF4, ELK1, ELK3, ELK4, ELL, ELOVL2, EMD, ENO1, EOMES, EP300, EPAS1, EPCAM, EPGN, EPHB1, EPO, ERBB2, ERBB3, ERBB4, EREG, ERG, ERMN, ERRFI1, ESR1, ESR2, ESRRA, ETS2, ETV5, EVX1, EXOSC10, EXT1, EYA1, EZH2, F10, F2, F2R, F2RL1, F2RL3, F3, F7, FAAH, FADD, FAF1, FANCC, FAS, FASLG, FASN, FBN1, FBXL16, FBXO25, FEV, FGF1, FGF10, FGF14, FGF19, FGF2, FGF20, FGF21, FGF4, FGF7, FGF8, FGFR1, FGFR2, FHL2, FKBP10, FKBP4, FLI1, FLNA, FLT1, FMR1, FN1, FNDC3B, FNDC5, FOS, FOSB, FOSL1, FOSL2, FOXA2, FOXC2, FOXD1, FOXH1, FOXL2, FOXM1, FOXO1, FOXO3, FOXO4, FOXO6, FST, FTO, FUBP3, FYN, FZD2, FZD6, FZD9, G3BP1, GABRG2, GAD1, GADD45G, GALNT14, GALNT3, GALNT6, GAN, GAP43, GAS2L3, GAST, GATA1, GATA2, GATA3, GATA4, GATA6, GCKR, GCNT1, GDF11, GDF2, GDNF, GFM1, GFRA2, GH1, GJA1, GJB6, GJC2, GLI1, GLI3, GLIPR1, GLO1, GMNC, GMNN, GNA11, GNA13, GNA14, GNA15, GNAQ, GNAS, GNB1, GNB2, GNRH1, GNRH2, GP1BB, GPBAR1, GPC3, GPER1, GPHA2, GPHB5, GPR17, GPRC6A, GPS1, GPX6, GRAP, GRB10, GREM1, GRIN1, GRIN3A, GRM5, GRP, GSX2, GTF2I, GUSB, H1-1, H1-2, H1-3, H2AX, H3C6, H4C3, HAVCR1, HBEGF, HCRT, HDAC1, HDAC2, HDAC3, HDAC4, HDAC5, HGF, HIC1, HIF1A, HIRA, HIVEP2, HLX, HMGA1, HMGB2, HMGN1, HMGXB4, HMMR, HNF4A, HNRNPK, HNRNPR, HNRNPU, HOXA11, HOXA4, HOXA5, HOXA7, HOXA9, HOXB4, HOXB9, HOXC6, HRAS, HRH3, HSD17B10, HSF4, HSP90AB1, HSPA6, HSPA9, HSPG2, HTATIP2, HTR1A, HTR2B, HTR7, HTT, IAPP, ICAM1, ID1, ID2, ID3, IFNG, IFT88, IGF1, IGF1R, IGF2, IGF2BP1, IGFBP2, IGFBP5, IHH, IKBKB, IKBKG, IKZF1, IL10, IL10RA, IL11, IL11RA, IL13RA2, IL17A, IL1A, IL1B, IL1R1, IL2, IL22, IL22RA1, IL24, IL2RA, IL2RB, IL3, IL33, IL4, IL5, IL6, IL6ST, IL9R, ILF2, ILF3, INHA, INHBA, INHBC, INS, INSIG1, INSR, INTS11, IPMK, IRAK4, IRF2BP1, IRF8, IRS1, IRS2, IRX1, ISLR, ITGA5, ITGA8, ITGA9, ITGB1, ITGB4, ITIH1, ITPR1, JAG1, JAK1, JAK2, JUN, JUND, JUP, KCNAB1, KCNAB2, KCNE3, KCNIP2, KCNIP3, KCNJ10, KCNK9, KCNN4, KDM3A, KDM3B, KDM4C, KDM6A, KDM6B, KDM8, KIDINS220, KIF17, KIF3A, KIFAP3, KISS1, KITLG, KLB, KLF11, KLF14, KLF2, KLF4, KLF5, KLF6, KMT2A, KMT2D, KRAS, KREMEN1, KREMEN2, L1CAM, LAMA2, LATS1, LATS2, LCK, LCN2, LEF1, LEO1, LEP, LEPR, LGALS1, LGALS3, LGI1, LGR6, LHX1, LHX2, LIF, LIN28B, LIPE, LNPEP, LPAR1, LRP1, LRP5, LRP6, LRRC4, LTBR, LZTS2, MACROH2A1, MAD2L2, MAF, MAOA, MAP2K1, MAP2K2, MAP2K5, MAP3K1, MAP3K12, MAPK1, MAPK12, MAPK14, MAPK3, MAPK7, MAPK8, MAPK8IP1, MAPK8IP2, MAPK9, MAPT, MARCHF6, MAT1A, MBD3, MBNL1, MBOAT7, MDK, MDM4, MECP2, MED1, MED12, MED13L, MED16, MED26, MEF2C, MEIS1, MEIS2, MEMO1, MEN1, MET, MFAP5, MFGE8, MGAT5, MGP, MICU1, MIF, MITF, MKNK1, MLX, MMP1, MMP9, MNX1, MOGAT1, MPL, MPZ, MRGPRX1, MRTFA, MRTFB, MST1R, MSTN, MTCH2, MTF1, MTHFD2, MTNR1A, MTNR1B, MYB, MYC, MYD88, MYF6, MYH10, MYH9, MYOD1, MYOZ2, MYRF, MYZAP, MZF1, NANOG, NAP1L2, NCOA2, NCOA5, NCOR2, NDP, NDRG1, NECTIN3, NEDD9, NELFB, NEUROG1, NEUROG3, NFASC, NFAT5, NFATC2, NFATC3, NFIB, NFKB1, NFKBIA, NGF, NGFR, NIBAN2, NKX2-1, NKX2-2, NKX2-5, NKX3-1, NKX6-1, NMB, NME1, NMU, NNMT, NOD2, NOG, NOS1, NOSIP, NOTCH1, NPNT, NPPA, NPPC, NPS, NPSR1, NPVF, NR1I2, NR1I3, NR3C1, NR3C2, NR5A2, NRG1, NRG2, NRIP1, NRTN, NRXN2, NSD2, NSMCE3, NSUN6, NTF3, NTNG1, NTRK1, NTRK2, NTRK3, NUP155, NUPR1, OCRL, OGA, OGN, OGT, OMG, OSM, OSTF1, OXTR, PAGR1, PAK1, PAK2, PAX4, PAX6, PAX8, PBRM1, PCBP1, PCBP2, PCDH11Y, PCDH17, PCYT1A, PDE5A, PDGFA, PDGFB, PDGFC, PDGFRA, PDHA1, PDLIM2, PDLIM7, PDS5B, PDX1, PEX5L, PF4, PGF, PHB2, PHEX, PHF20L1, PIAS1, PIAS2, PIK3CA, PISD, PITX2, PKD1, PKM, PKNOX2, PLA2G2A, PLA2G4A, PLA2G6, PLAG1, PLAT, PLAU, PLAUR, PLCG1, PLCL1, PLCL2, PLD1, PLG, PLK1, PML, PMP22, PNKD, PNLDC1, POMC, POMGNT1, POR, POSTN, POU3F1, POU3F4, POU4F2, POU4F3, POU5F1, PPARA, PPARD, PPARG, PPARGC1A, PPARGC1B, PPIA, PPIF, PPIP5K1, PPM1B, PPP1CA, PPP1R1B, PPP2R3A, PPP2R5A, PPP3CA, PPP3CB, PPRC1, PPY, PRDM1, PRDM16, PRDM2, PRDM5, PRDX4, PRKAA2, PRKACA, PRKACB, PRKAR2B, PRKCA, PRKCB, PRKCD, PRKCE, PRKG1, PRL, PRLR, PRMT5, PRNP, PROK1, PROM1, PRRX1, PSEN1, PSMB11, PSMC3, PTAFR, PTBP1, PTEN, PTGER1, PTGES, PTGFR, PTGS2, PTH, PTHLH, PTK2, PTP4A1, PTPA, PTPN11, PTPN13, PTPN22, PTPN23, PTPN3, PTPRE, PTPRJ, PURA, PURB, QKI, RAB22A, RAB5B, RAB7A, RAC1, RAC2, RAF1, RAMAC, RAMP3, RANBP9, RAP1GAP, RARA, RARB, RARG, RASSF1, RB1, RB1CC1, RBM15, RBMS1, RBMS3, RBP1, RBP4, RBPJ, REL, RELA, RELN, REST, RET, RFX3, RGCC, RGS19, RGS3, RGS4, RHO, RING1, RIOX1, RNF138, ROBO1, RORA, RORC, RPA1, RPA2, RPGRIP1L, RPL15, RPL21, RPL23A, RPRD1B, RPS14, RPS25, RPS4Y1, RPS6KA2, RPS6KA3, RPS6KA4, RPS6KA5, RSPO1, RTKN, RUNX1, RUNX2, RUVBL1, RXRA, S100A8, S100A9, S100B, S1PR2, SAFB, SAFB2, SALL4, SBDS, SCD, SCG5, SCN1B, SCN7A, SEL1L, SEMA5A, SERPINA3, SERPINE1, SETD7, SFRP2, SFRP4, SFTPA1, SGK1, SH2B1, SH2B2, SH3TC2, SHANK3, SHC1, SHH, SIGLEC11, SIM1, SIM2, SIN3B, SIRT1, SKI, SLC16A2, SLC1A2, SLC22A16, SLC2A4, SLC6A3, SLC9A1, SLC9A3, SMAD1, SMAD2, SMAD3, SMAD4, SMAD5, SMAD6, SMAD7, SMAP2, SMARCA1, SMARCA4, SMARCB1, SMARCE1, SMC3, SMO, SMURF1, SMYD3, SNAI1, SNAI2, SNCA, SND1, SNTA1, SOCS3, SOCS6, SOD1, SOX10, SOX17, SOX2, SOX21, SOX3, SOX4, SOX8, SOX9, SP1, SP110, SP3, SPARC, SPDEF, SPIB, SPP1, SPTBN1, SQSTM1, SRA1, SRC, SREBF1, SRF, SRGAP1, SS18, SST, SSTR2, ST8SIA2, ST8SIA4, STAM, STAM2, STAMBP, STAT1, STAT3, STAT4, STAT5A, STAT5B, STEAP3, STK11, STK16, STMN1, STRAP, STS, STYX, SUB1, SUMO2, SUPT16H, SYK, TAC1, TAF4, TAF7L, TAX1BP3, TBXA2R, TBXAS1, TCF25, TCF3, TCF4, TCF7, TCF7L2, TCHH, TCL1A, TDG, TET1, TET3, TFAP2E, TFAP4, TFF3, TFPI2, TFRC, TGFA, TGFB1, TGFB2, TGFB3, TGFBR2, TH, THPO, THRA, THRB, TICAM1, TLE1, TLR3, TLR4, TLR9, TMSB4X, TNC, TNF, TNFAIP6, TNFRSF11A, TNFRSF11B, TNFRSF1A, TNFSF11, TNFSF12, TOPBP1, TOR2A, TP53, TP63, TP73, TRAF3IP2, TREM1, TRIM37, TRIM71, TRPM3, TRPM8, TRPS1, TRPV1, TSC2, TSC22D3, TSHZ3, TUG1, TUNAR, TWIST1, TWIST2, UBA6, UBE2I, UBE2V1, UCN, ULK4, UPP1, USP36, UTS2, VAMP7, VAV2, VAV3, VEGFA, VEGFB, VGLL3, VIP, VLDLR, WASHC1, WBP2, WDR5, WDTC1, WNT10B, WNT3, WNT3A, WNT4, WNT5A, WNT7A, WNT7B, WT1, WTIP, WWOX, WWTR1, XPO1, YAP1, YOD1, YWHAE, YWHAZ, YY2, ZBTB1, ZBTB14, ZBTB16, ZFHX3, ZFP57, ZMPSTE24, ZNF106, ZNF281, ZNF300, ZNF350, ZNF367, ZNF384
